Source: Rummagene, which extracts columns of genes from supplementary tables. Genes are given as human symbols even where the study used another organism, and not in the table's order.

Genes (5): DRD1, DRD2, OPRM1, PENK, SLC6A3
Column: v1.xml-Table_2-Gene

Paper: PMC4381440
